Paper: PMC8812259
Source: Rummagene, which extracts columns of genes from supplementary tables. Genes are given as human symbols even where the study used another organism, and not in the table's order.

Column: v1.xml-Table_1-Kinase; v1.xml-Table_3-Kinase
Genes (15): BLK, BMX, BTK, CASK, EGFR, ERBB2, ERBB4, ITK, JAK3, MAP2K7, MAPK10, MAPK8, MAPK9, TEC, TXK
